Paper: PMC10099847 (part 2 of 2)
Gene lists read by software from the paper's tables and supplementary files (Rummagene). Names were converted to human gene symbols, whatever the organism studied; row order is not kept.

Column: 12929_2023_917_MOESM2_ESM.xlsx-Table_S4-Unnamed_2
Genes (931): A4GALT ABCA7 ABCG1 ABHD12 ABI3 ACP2 ACSF2 ACSL5 ACSS2 ACTB ACY3 ADA2 ADAMTS18 ADAP2 ADAT1 ADPRH ADRA1B AGAP1 AGT AHCYL1 AIF1 AKIP1 AKIRIN2 AKNA ALDH16A1 ALDH1A1 ALDH2 ALOX5 ALOX5AP AMIGO2 AOAH AP1B1 AP1S2 AP2B1 AP2S1 AP5Z1 APBB1IP APOC1 APOE APOL1 APOL2 APOL3 APOL6 ARF3 ARHGAP15 ARHGAP18 ARHGAP25 ARHGAP30 ARHGAP4 ARHGAP45 ARHGDIB ARHGEF10L ARHGEF26 ARHGEF3 ARID5A ARMCX2 ARMCX6 ARPC4 ARPIN ARRB2 ARRDC2 ARSD ASB13 ASCC2 ATP13A2 ATP2A3 ATP6V0D1 ATPSCKMT B2M B3GALT4 B3GNT2 BAALC BATF BCAP31 BCAR1 BCKDHB BCL2A1 BCL2L1 BCL3 BDH2 BEND5 BIN2 BLNK BLOC1S4 BLVRB BRD1 BRI3 BST1 BST2 BTG3 C1GALT1C1 C1QA C1QB C1QC C1QTNF6 C1orf162 C1orf21 C2 C3 C3AR1 C5AR1 C8orf58 CA11 CAD CALHM6 CARD16 CARD6 CASP1 CASP10 CATSPER1 CBLN3 CBLN4 CCDC107 CCDC159 CCDC170 CCDC69 CCL18 CCL2 CCL21 CCL3 CCL3L1 CCL3L3 CCL4 CCL4L1 CCL4L2 CCL5 CCL8 CCR5 CCRL2 CD14 CD163 CD1D CD2 CD209 CD28 CD300A CD300LF CD302 CD37 CD3D CD3E CD40 CD48 CD52 CD74 CD81 CD86 CDA CDC14B CDCA7L CDPF1 CEACAM1 CEBPA CEBPB CEBPD CEP170B CERKL CFD CFH CHCHD7 CHDH CHIC2 CHMP1B CHST11 CIITA CIMAP1B CISH CLDN1 CLEC2B CLEC5A CLEC7A CLIC1 CLIC2 CLIP2 CLSTN3 CLTCL1 CMKLR1 CMTM3 CMTM4 CMTM7 COL18A1 COL2A1 COL9A2 COLGALT2 COMT CORO1A COTL1 COXFA4L3 CPM CPT1A CPVL CREBL2 CREG1 CRELD2 CREM CRYBB1 CSF2RA CSF2RB CSF3R CSTA CTBS CTDNEP1 CTH CTNS CTSB CTSC CTSH CTSL CTSS CTSW CTTNBP2NL CX3CL1 CX3CR1 CXCL10 CXCL11 CXCL12 CXCL13 CXCL16 CXCL8 CXCL9 CYB561D2 CYB5D2 CYB5R2 CYB5R3 CYBA CYBB CYP2S1 CYTH1 CYTH3 CYTIP DAB2 DAGLB DBP DDO DECR1 DEF6 DENND1C DENND2D DEPP1 DEPTOR DGCR2 DHRS3 DHRSX DIRAS1 DOCK2 DOCK8 DOK1 DOK2 DOK3 DPYD DRAM1 DRAM2 DTX2 DUSP1 DUSP10 DUSP23 DYNC1I1 DYRK1B EBI3 EGFLAM EHD4 EIF4H EMB EMID1 EMILIN3 EML1 EMP3 ENG ENTPD6 EPHX1 ERAP2 ERCC6L2 ESYT3 F13A1 FAABTP FAAH FABP4 FAM110A FAM174B FAM220A FAM50B FAM78A FBLIM1 FBP1 FCER1G FCGBP FCGR1A FCGR2A FCGR2B FCGR2C FCGR3A FCGRT FCHSD1 FES FGD2 FGFBP2 FGL2 FGR FLOT2 FMNL1 FMO4 FNBP1 FOXRED2 FPR1 FPR3 FRAS1 FTH1 FTL FUCA1 FYB1 G0S2 G6PD GAA GABARAP GABRA3 GABRB2 GAL3ST4 GAS2L1 GAS6 GBP4 GBP5 GCA GCH1 GCLM GGT5 GGTA1 GIMAP1 GIMAP2 GIMAP4 GIMAP6 GIMAP7 GIMAP8 GJC2 GLI1 GLMP GLRA3 GLUL GMFG GMIP GNG11 GNGT2 GPR132 GPR155 GPR34 GPR65 GPR84 GPSM2 GPSM3 GPX7 GSDMD GSTK1 GSTM2 GTF2IRD1 GYPC GZMA GZMK H2AC17 H2AC6 H2AC7 H2AC8 H2BC4 H2BC6 H2BC7 H2BC8 H3C4 H4C12 H4C4 H4C5 H4C8 HACD4 HADH HAVCR2 HBA1 HBA2 HBB HCK HCLS1 HCST HDAC10 HDAC7 HEXA HHEX HK3 HLA-A HLA-B HLA-C HLA-DMA HLA-DMB HLA-DOA HLA-DPA1 HLA-DPB1 HLA-DQA1 HLA-DQA2 HLA-DQB1 HLA-DQB2 HLA-DRA HLA-DRB1 HLA-DRB5 HLA-E HLA-F HMGCL HMOX1 HNMT HOXA1 HOXD10 HOXD11 HPGDS HPS6 HRH2 HSD17B14 HSPA6 HTATIP2 HVCN1 HYAL2 IDNK IER3 IER5 IFFO1 IFITM2 IFITM3 IFNGR1 IGFBP4 IGFBP7 IGSF6 IHH IKBKE IL10RA IL15RA IL17RA IL17RB IL18 IL18BP IL1RN IL27RA IL2RB IL2RG IL32 IL34 IL4I1 INAFM2 INKA1 INPP5D INSIG1 INTS15 IQCB1 IQGAP2 IRAG2 IRF1 IRF5 IRF8 IRX1 IRX2 ITGA4 ITGAE ITGAL ITGAM ITGAX ITGB2 ITPK1 ITPKA JADE2 JAK3 JCHAIN JUNB KCNAB2 KCND3 KCNJ5 KCNJ8 KCNQ1 KCTD11 KCTD17 KCTD20 KLHDC8B KLHL35 LACC1 LAG3 LAIR1 LBX2 LCP2 LDLR LFNG LGALS2 LGALS3BP LGALS9 LGMN LIAT1 LILRB1 LILRB2 LILRB5 LIMK1 LIPA LMOD1 LNP1 LOC107984142 LOC107987457 LPAR5 LPAR6 LPXN LRRC25 LRRC8D LST1 LTB LTBP2 LY86 LY96 LYL1 LYN LYPD8 LYSMD2 LYVE1 LYZ MAGEA6 MAGED2 MAP3K11 MAP3K5 MAP4K1 MAPK11 MARCHF1 MARCHF2 MARCHF8 MARCKS MCCC2 MCOLN1 ME1 MED15 MEDAG MEIS3 MERTK MFNG MFSD1 MGAT1 MICAL1 MILR1 MNDA MNMIP1 MNS1 MON1B MOSPD3 MPEG1 MPP1 MPV17L MRC1 MS4A14 MS4A4A MS4A6A MS4A7 MSI2 MSR1 MSRA MT1M MTHFD2 MTLN MUC1 MUL1 MYD88 MYL9 MYO1F NAGA NAGK NCALD NCF1 NCF2 NCF4 NECTIN2 NFAM1 NFE2L3 NFKB2 NHERF2 NICN1 NINJ1 NIPSNAP1 NKG7 NLRC5 NMRK1 NPIPB15 NPL NQO1 NR1H3 NR2F2 NRN1 NRROS NRSN2 NXT2 OR2B6 OSGIN1 OSM OTULINL P2RY13 P2RY6 P4HA1 PAGE2 PAGE2B PAGE5 PANX2 PAQR8 PARP10 PARP12 PARP3 PARP8 PARVG PCED1B PDGFA PDLIM2 PEA15 PEX11G PFN1 PGM3 PGPEP1 PHF11 PHF23 PHLDA3 PIGV PIK3CD PIK3IP1 PIK3R5 PIK3R6 PILRA PIM2 PKIB PLA2G15 PLA2G7 PLAA PLAAT4 PLAC9 PLAUR PLD3 PLEK PLEKHA4 PLEKHG4 PLEKHO2 PLIN2 PLK2 PLTP PNPLA6 PNPO PODNL1 POLM POPDC2 POU2F2 PPARG PPBP PPFIA4 PPM1M PPP1R18 PPP1R3F PPP1R9B PPP6R2 PRAG1 PRF1 PRICKLE3 PRKCD PRKD3 PRR5 PRSS35 PSMB10 PSMB8 PSMB9 PSME2 PTAFR PTCH1 PTGER4 PTPN18 PTPN6 PTPRC PTTG1IP PTX3 PYCARD RAB13 RAB20 RAB4B RAC1 RAP2B RARS2 RASAL3 RASGRP4 RASL11A RASSF2 RASSF5 RB1 RBCK1 RBM47 RBP4 RCBTB2 RCSD1 REEP6 RELB RENBP REPIN1 RGS1 RGS14 RHBDD3 RHBDF2 RHOA RHOB RHOG RHOU RILPL2 RIPOR1 RIPPLY3 RNASE1 RNASE2 RNASET2 RNF122 RNF130 RNF144A RNF166 RNF185 RPS6KA1 RRAD RRAS RSPO3 RUBCNL RWDD3 S100A8 S100A9 SAMHD1 SAMSN1 SAP30 SASH3 SAT1 SBF1 SCAMP2 SCN1B SCPEP1 SDF2L1 SDS SDSL SECTM1 SEL1L3 SEMA3D SEMA4A SEMA4C SEPHS2 SEPTIN6 SERPINA1 SERPINB1 SERPINB9 SERPING1 SERTAD1 SERTAD3 SGK1 SGSH SH2D2A SH2D4A SH3BGRL SH3BGRL3 SH3BP1 SH3BP2 SHISA4 SHISA5 SIGIRR SIGLEC1 SIGLEC10 SIGLEC14 SIGLEC7 SIGLEC9 SIPA1 SIRPA SLA SLAMF8 SLC11A1 SLC12A9 SLC15A3 SLC15A4 SLC16A13 SLC16A5 SLC1A3 SLC26A11 SLC27A1 SLC2A5 SLC38A7 SLC40A1 SLC43A2 SLC48A1 SLC61A1 SLC66A2 SLC68A1 SLC7A1 SLC7A10 SLC7A7 SLC8B1 SLCO2B1 SMIM29 SMIM30 SNCG SNN SNX1 SOCS3 SPCS1 SPINT2 SPOCK2 SRGN SS18L2 ST14 ST3GAL2 ST3GAL4 ST6GAL1 ST8SIA4 STAB1 STAC2 STAT5A STEAP4 STING1 STK10 STOM STX11 STX18 STX4 STXBP2 SUSD2 SUSD3 SVEP1 TADA3 TAGAP TAMALIN TANGO2 TAP1 TAP2 TAPBP TAPBPL TASL TBC1D10A TBC1D2 TBC1D22A TBL2 TCF7L1 TCN2 TCTA TFE3 TGFB1I1 THBD THEMIS2 TIMP4 TINAGL1 TIPARP TIPE2 TLR1 TLR2 TLR4 TLR7 TM4SF1 TMA16 TMBIM4 TMC6 TMC8 TMEM102 TMEM127 TMEM140 TMEM150A TMEM150B TMEM176A TMEM176B TMEM187 TMEM205 TMEM219 TMEM229B TMEM230 TMEM35B TMEM42 TMEM51 TMEM60 TMEM86A TMEM88 TMIGD3 TMSB4X TMT1A TMT1B TNFAIP2 TNFAIP3 TNFRSF10B TNFRSF1A TNFRSF1B TNFSF10 TNFSF12 TNFSF13 TNFSF13B TNIK TOM1 TPM1 TPSAB1 TPSB2 TRAF1 TREM2 TRIL TRIM47 TRIM62 TRIP4 TRIP6 TRPC4 TRPM2 TSC22D3 TSPAN33 TSPAN4 TSPAN6 TTC38 TTC7A TUB TUBGCP6 TXNIP TYMP TYRO3 UAP1 UBA7 UBB UCP2 UPP1 USP2 VAMP5 VAMP8 VAV1 VEGFC VMO1 VPS18 VSIG4 VSIR VWA1 VWF WAS WBP1L WDR86 XPOT YWHAB YWHAH ZBED1 ZBED4 ZBTB18 ZDHHC14 ZDHHC7 ZFP36 ZNF319 ZYG11A

Column: 12929_2023_917_MOESM2_ESM.xlsx-Table_S6-DEGs_between_high-_and_low-TMEindex_groups
Genes (589): ABCA3 ACTA2 ACTG2 ACTN1 ADAMTS14 ADAMTS18 ADAP2 ADGRD1 ADK ADORA2B AEBP1 AGTR1 AIM2 AKIRIN1 AKT3 ALOX5 ALOX5AP ALPL AMIGO2 ANGPT1 ANGPTL2 ANGPTL4 ANO1 ANO5 ANPEP AOC2 APCDD1 APOC1 APOE ARHGAP44 ARHGDIB ARHGEF40 ARL4C ARL4D ARSJ ASS1 AURKB AXL B4GALNT1 BAIAP2L1 BAIAP2L2 BAMBI BCL3 BMP2 BMP8A BMP8B BNC2 BNIP3 C14orf180 C1QA C1QB C1QC C1QTNF1 C1R C1S C1orf198 C2 C3AR1 C5AR1 C5orf46 CA3 CADM1 CALD1 CAV1 CAV2 CAVIN1 CCDC3 CCDC71L CCDC80 CCL2 CCN2 CCN4 CD14 CD163 CD24 CD248 CD320 CD36 CD4 CD44 CD53 CD55 CD74 CD82 CDC42EP3 CDCA7 CDH2 CDK18 CDK6 CDKN1C CDKN2A CELF2 CFH CFI CGREF1 CH25H CHML CHMP4C CHRNA1 CHST13 CHST3 CIMIP2B CKMT2 CLDN11 CLIP2 CLSTN3 CNTFR CNTN1 COCH COL11A2 COL13A1 COL15A1 COL16A1 COL22A1 COL24A1 COL2A1 COL3A1 COL5A2 COL5A3 COL6A1 COL6A2 COL6A3 COL7A1 COL8A1 COL8A2 CORO2B CORT CPE CPNE5 CREB3L1 CRISPLD2 CRYAB CRYBG1 CSAG1 CSAG3 CSF1 CSF1R CTF1 CTNNBIP1 CTSB CXADR CXCL12 CXCL13 CYBB CYFIP2 CYP2U1 DACT1 DAPL1 DCHS1 DCLK1 DCN DCUN1D5 DHCR7 DIRAS1 DKK1 DLX1 DLX2 DLX3 DLX4 DMP1 DNM1 DOK5 DSE DSEL DTX4 DUSP23 EDIL3 EDNRA EFHD1 EFNA1 EGFLAM EGFR EHD2 EMB EN1 ENHO ENTPD3 ENTREP1 EPCAM EPHA3 EPYC ERAP2 ETV1 ETV4 EVA1A EVI2B F13A1 FABP3 FADS2 FAM133A FAM162A FAP FAT3 FBLIM1 FBLN1 FCER1G FCGR1A FCGR2A FCGR2C FCGR3A FDPS FERMT3 FGFBP2 FGFR3 FIBIN FKBP11 FLRT3 FMO1 FMO3 FOLR1 FOLR2 FOXP1 FXYD1 FXYD6 FYRD1 FZD1 FZD2 FZD5 GABRA3 GADD45B GAL GAL3ST4 GALNT14 GALNT3 GAS1 GAS6 GASK1B GBP1 GBP2 GEM GFPT2 GJA4 GJA5 GJB2 GLB1L2 GLIPR1 GLIPR2 GNAI1 GNG12 GNG4 GPAT2 GPR153 GPR37 GPRC5A GPRC5C GRAMD1B GREM1 GSTP1 GYG2 GYPC H2AC25 HADH HAS2 HGF HLA-DMA HLA-DRA HMGA1 HMOX1 HOMER2 HPCAL1 HPDL HSPB7 HSPB8 HTRA1 HTRA3 IBSP ID2 IER3 IFITM5 IFT25 IGF1R IGF2 IGF2BP1 IGFBP4 IGFBP7 IHH IL13RA2 ILDR2 INSC IRF2BPL IRX1 IRX5 ISLR ISM1 ITGA10 ITGA11 ITGA5 ITGAM ITK JAG2 JCHAIN JPH2 JUN KAZALD1 KBTBD11 KCNG1 KCNJ3 KCNMA1 KIAA1549L KIF25 KIF26A KLF2 KLF4 KLHL4 LAIR1 LAPTM5 LGALS1 LGR6 LIF LIMK1 LOX LOXL1 LOXL4 LPAR3 LPAR5 LPL LRIG1 LRRC1 LRRC25 LTBP2 LTK LUM LY96 LYNX1 MAGEA10 MAGEA11 MAGEA12 MAGEA3 MAGEA4 MAGEA6 MAGEB1 MAGEB2 MAGEC2 MAN1A1 MAOA MATN3 MB ME1 MEF2C MEGF10 MEIS3 MELTF MEPE MFAP2 MFAP4 MLC1 MME MMP11 MMP14 MMP19 MRC1 MS4A4A MSC MT1A MT1G MT1M MUC15 MVP MXI1 MXRA5 MYC MYH10 MYH9 MYL9 MYOM2 MYORG NCAM1 NCR3LG1 NDNF NGEF NHERF1 NID2 NNMT NOTCH3 NOTUM NR2F1 NREP NTN4 NUDT1 NUP210 NXT2 OLFM2 OLFML2B OPN3 OS9 P4HA1 P4HA2 P4HA3 PAGE2 PAGE5 PALLD PANX3 PARD6G PARM1 PCOLCE2 PCP4L1 PDE3A PDGFD PDGFRB PDLIM3 PDLIM7 PFAS PGBD5 PHEX PHLDA1 PHLDB2 PHOSPHO1 PIR PLAU PLAUR PLCB4 PLCD1 PLD6 PLEKHF1 PLS1 PLXDC1 PLXDC2 PMEPA1 PMP22 PODN PODNL1 PODXL2 POSTN POU2F2 PPFIBP2 PRAME PRELP PRKX PROSER2 PRRX2 PRSS35 PSIP1 PTCH1 PTGER4 PTH1R PTK7 PTN PTPN3 PTPRS PTPRZ1 PXDN PYGM QPCT RAMP1 RANGRF RARRES1 RASL11B RBP4 RCOR2 REEP1 RERG RETREG1 RFX8 RGS4 RHBDL2 RHOD RHPN2 RPS25 RSPO3 RUNX1 S100A1 S100A13 S100A9 SAC3D1 SAMD11 SATB2 SBK1 SCARB1 SCD SCG2 SDC1 SDK2 SEMA3B SEMA6B SERPINE1 SFRP1 SFRP4 SGMS2 SH3RF3 SIGLEC15 SIRPA SIX2 SLAMF8 SLC16A8 SLC17A9 SLC1A1 SLC1A3 SLC35F2 SLC36A2 SLC39A14 SLC7A7 SLC8A3 SLCO2B1 SMAD9 SMOC1 SMOC2 SMPD3 SNAI2 SNORC SOD3 SOST SP7 SPI1 SPNS2 SPOCD1 SPON1 SQLE SRGN SSC5D SSX1 ST6GAL2 STAB1 STEAP4 SUGCT SULF1 SULF2 SYT12 SYTL2 TAC4 TAFA5 TAGLN TAX1BP3 TCEA3 TCF7 TCF7L1 TDO2 TENM2 TES TEX29 TGFBR2 TGM2 THBS2 THEMIS2 THY1 TIAM2 TM4SF1 TMCC2 TMED7 TMEM107 TMEM108 TMEM119 TMEM123 TMEM132E TMEM158 TMEM176A TMEM176B TMEM179 TMEM47 TMSB4X TMTC2 TNFRSF11B TNFRSF12A TNFRSF21 TNN TNR TOX2 TPD52 TRAPPC1 TREM2 TRIM17 TRIM58 TRPV2 TSHZ3 TSPAN7 TUB TYROBP UCHL1 USP25 UST VAMP2 VAMP8 VCAM1 VCAN VEGFC VGLL3 VIT VSIG4 WAS WDR72 WIF1 WNT10B WNT11 WNT5B WWP2 ZIC1 ZNF469 ZNF703 ZSWIM7 ZYX
